Source: Rummagene, which extracts columns of genes from supplementary tables. Genes are given as human symbols even where the study used another organism, and not in the table's order.

Genes (353): IRAK1BP1 TNFRSF18 DGKD PRKCI DDR2 ACVR2A BRD3 GON7 CKMT1A SRC SLC25A25 PDK2 TPD52L3 SCAF1 RPS6KB1 GANAB PSMB6 DSTYK PPP1R14D TMPRSS15 NPAS1 TWF2 SRPK2 SAFB SPHK1 FCSK PBK KSR2 PACSIN3 KDR AK1 PSMD14 PGD ATP6V0B RANBP9 MDM2 CHKA CARD18 BEGAIN DMTN NTRK2 SFTPB BAIAP2L1 PRKAG2 CHUK MAP4K1 FLT3 ATP2C1 MSRA KDELR1 MAPK7 ATP5MK ABL1 AURKB JAKMIP1 RPS3 RETN AHCYL1 AKAP4 WNK3 CNNM1 CCSER2 TXNL4A CDK5R1 SCAMP4 IRF2 PFKL MAP3K10 PCK1 MAP2K3 AURKA EPHA4 LYN C17orf75 AK4 AKT1 MAK TK2 FER CLIC4 DLG5 LONP1 RPS20 DGKA STXBP4 PIK3CG GPR180 CASK NRBP1 PSMB1 NTRK3 MT1M KRTCAP2 SRPK3 TRMT61A ELP1 PSMB8 SMIM29 STK40 STK35 TRIM33 CERS4 C6orf62 NRGN DAPK2 CDC42BPB ITPKC EPHA6 PIEZO1 RAF1 RFFL MAPK13 AKAP8 PKM NXF3 CDK17 AKT2 SBK1 VRK3 MAPK8IP2 CERKL TEC APBB1IP TYRO3 NAGA PTK2 SNRNP70 GSK3B ITPKA CIB2 AKAP11 CIT ERN2 TRIO POLDIP2 NECAP2 STK26 TRIM60 RIOK3 ERBB4 EPHA2 ATP6V1A STARD5 PLD2 PTS PIN1 SNX9 PRKAA2 PKHD1 PRKG1 SYK RPS6KA3 USP42 GK EPHB3 CASP8AP2 CPT1B SF3B4 ILK PTPRN AKAP13 VRK2 CDK12 NUAK2 SNU13 ATCAY MLYCD NEK5 SPRYD3 STK10 GRK4 NEK8 SLC22A6 AKAP8L TRIM21 SKP1 ZMYND8 IFIT5 TRIB2 MAPKAPK3 PSMB4 EIF3G PSMB3 LRRK2 MAP4K3 PHKA1 RACGAP1 AURKC SRRM2 TGFBR2 GALK2 BRAF PSMD10 KCNAB3 GUCY2D TGFBR1 TRRAP PIP4K2C RPS6KL1 IBTK NOPCHAP1 ZC3HC1 IK FRK TTBK2 RPS3A GPR152 ERN1 MEX3A PRKAR2B CSNK1G1 SHARPIN CAMK2G LARP1 EIF4A2 AURKAIP1 GSTM4 CKMT1B KCNJ12 MAP3K15 GRM2 MAP3K13 FGF19 FERMT3 AZIN1 LY6G6C DOK1 RIOK2 PDGFRL MYT1L HEG1 DERL3 IP6K1 ATP6V0D1 FKBP8 ATP6V1B2 PHKG2 PKIB MAP3K7CL TRIM10 STK38L MAP3K14 FBXW2 ICE1 MST1R TNK1 CEL GK2 PIP5K1B B3GNT7 CRAMP1 ULK2 STK32B ACVR1 NHERF1 PRKCQ SLC25A19 ALX4 CHST5 PSMD12 PDIK1L UHMK1 IL1A CHAF1A ALDH7A1 ATM APC2 BAIAP3 CMPK1 PSMB9 RAB10 PRKCA TXNL4B FLNC CSNK1A1L ROCK1 AIG1 ACVR1B PAAF1 GIT1 ATP6AP1 DGKQ DGKI PFKFB4 MAPKAPK5 ZAP70 ADAP1 BMX PSAP DAP3 MKNK2 PLXNB2 CDK9 PRKAR1A CDK15 C1orf216 PDGFRB NR3C2 PIM1 SNRK CAMK2N1 STK39 HK3 LMTK1 CDK7 POLK ADCK1 HIPK3 PIM2 CKB SIK2 CINP JAK3 PI4K2A STK16 KATNAL1 SPATA2L ANKRD18A EPHA7 ALDH16A1 RPS6KA1 ROCK2 RIPK4 FCRL6 IKBKE RPS6KA5 ULK1 NME6 HIBCH OXER1 BCR HGS PRPS1L1 PSMD11 MAP2K5 SLC9A3 PRKACA PRDX5 CALCOCO2 ATP6AP2 EGFR PIP4K2A FGFR2 SDC1 CDKL5 IQCF2 PTK6 MEGF9 SIGLEC5 PIK3C2A STK17B CCNB3 PSMD4
Column: ppat.1007601.s021.xlsx-Table_S9-Unnamed_1
Caption: list of differentially required genes and gene ontologies and pathways can be found in **S9**  Genes significantly different required between the four virus strains.(XLSX)  Click here for additional data file

Genes (966): GSTM4 SYK PFKFB2 PINK1 IRAK3 CAMK2B NAGPA DAPK1 PHKB AIG1 PRR12 TRIM60 CEL BUB1B TBX21 TRMT61A BRSK1 XPNPEP1 CERKL GRK3 FGF19 AKT2 PKM EPHB6 PIK3C2B RPS24 KSR1 TRAF3IP3 TRIM10 FKBP9 RAB4A PRKAR1A EPHA8 TRIM33 MAPK6 PRKAG2 RBM3 STK39 PGD ITPKC RPS4X LRP11 PKIA NEK8 SIGMAR1 PSAP ABCB10 MAP3K4 DMRT1 TTK LARGE1 ATP6AP2 DCLK3 ITPKA CSNK1G2 HGS GK2 AKAP8L SSTR5 SLK CLK2 ICE1 PSMC1 TARS2 MLKL CHKB MARK2 NUAK2 TEC CAMK2G SNX9 BAIAP2 TK1 PPP1R12C DYRK1B MAP3K10 CPT1B IRAK4 KCNJ16 CARD18 SF3B4 KHK CDKN1B C1orf216 GRP ULK1 ARAF SLC25A25 MRTFA COQ8B GTF2H3 DAP3 IP6K1 PSMD10 PIP5K1B MEGF9 PRKCD TIMM44 PAK1 GATD3 PIK3CG GALK1 IK STK4 MAST3 GK DYRK2 LGALS2 TXNIP CAMK4 CDKN2B ARHGAP26 NUP98 COQ8A HIPK3 TXNL4A MAPK4 KCNJ12 NME1 CDK14 FGF3 ULK2 ETNK1 MAP2K2 CDKL5 STK38L DGUOK SPHK2 NAV2 BNIP3L SNRPF LRP1B PIK3CD KPNB1 MARK4 YES1 TXK AK4 KDR TMPRSS15 ROCK1 BAIAP2L1 NPAS1 PHKG2 JAK3 TLK1 GON7 CD48 MAP3K9 GKAP1 JHY CDK1 SLC25A15 NAE1 UCK1 EGFR TRIM14 AURKC NECAP2 ATP2C1 RPS3 SORCS3 THAP12 CDC42BPG PLXNB2 MAK ABL1 LAMTOR3 PRKCI SERPINA6 APRT AURKB CAVIN3 MRPS12 SCNN1D MAP3K12 CAMK1 CIB2 GNRH2 TYROBP STARD5 SRRM2 STK17A PIP4K2B PSKH1 PKIG CASK IRAK1 NUP205 CD81 XYLB RIPK3 PAK5 DHRS2 MAPK9 CRYAA TSSK3 PRSS27 RAB10 PDPK1 SIK1 PKHD1 PRPF8 KALRN TIPIN AKAP13 MAP4K3 PIP4K2C UCK2 CCDC190 AK7 STK36 SPHK1 PHKA1 CKS2 LATS2 ERN1 KCNK17 BLK LARP1 FKBP8 NHERF1 PRKG1 CNRIP1 CDK8 RTN4IP1 TRIM21 EEF1A1 SF3B1 EIF3C MOS NUDT4 ATR PIM3 GCK AK3 PFKL CDK3 FAM13B SIK2 FBXW2 SDC1 RPL13A PRX CSNK1A1 PTPRN OXER1 ATP6V0C CILK1 CKMT1A MAP3K7 CDKN1C PSMD14 APC2 ERBB2 FRK PSENEN WDSUB1 SNRNP70 PIK3CB PPP1R14D MELK TRAP1 EIF3F BARHL2 E2F1 UCKL1 SERPINB2 TRIM34 SLC4A8 PANK3 CDK2 DOK1 SFTPB PIN1 NUCKS1 FGFR3 PRPS1L1 RAX PDLIM5 IFIT5 NEK2 GRID2 HACD1 PIK3CA PSMD1 TPGS1 SLC12A4 IFNGR2 LATS1 PIP4K2A LAMTOR1 CYC1 CERK BMPR1A ACTN1 CYP17A1 RUNX1 PPP1R8 ALPK1 DDR2 PCDH18 TNIK NXF3 SGK1 DCLK2 SMU1 NTRK1 GUCY2D SIGLEC5 POLM MAP3K7CL MYT1L MYOD1 USP42 CKB RBKS CSNK1G3 PEPD MAP3K15 OR7D4 TNK1 STXBP4 NAIP ICAM2 ZAP70 ERN2 PPRC1 TPD52L3 SELPLG TXNL4B CSNK2A2 NRGN XRCC6 DYRK1A CD63 PIK3C3 SNX6 APBB1IP FLNC CCSER2 DLG2 LRRK2 TEK FAM135A TAOK3 ABL2 ATP1A2 CLIC4 MATN3 FLT3 KNG1 IRAK1BP1 RACGAP1 ACACA CRAMP1 PRKAG3 ULK4 TSSK2 RAB6B PDK3 ITLN1 PACSIN3 CDKN2C AKAP14 C17orf75 HERC4 HK3 DBNL DGKQ BCR PASK IL17RA TYRO3 DAPK2 PAOX CSNK1A1L NEK3 NR3C2 MTOR RIOK2 RFK SNU13 PFKM RAI14 NCK2 MATK FGFR2 GAK PLK3 IKBKG PLAU HIPK4 ZC3HC1 DMAP1 KCNIP3 CDKN2D PIK3AP1 BACH2 PICK1 PSMB9 RPS6KA2 CD6 G6PC1 NME7 GANAB EPHA1 ALDH7A1 KDM5D PHKG1 ANKK1 NRK RPS6KA5 RIPK4 STK24 PPARA STK3 GRK4 ELP1 PASD1 EPHA6 RIOK1 TRIM51 GRK2 ADCK2 PIP5K1C CNNM1 GALK2 LYN ATP6V1A KANSL1 WNK3 GCLC CDK6 DGKA SLC9A9 AXIN1 GSK3A GRAMD4 TMEM254 TSSK4 ACVR2B B3GNT7 AURKAIP1 STK11 CAMKK2 NEK4 FNTB DGKH MSRA VCP CAMK2D BMP2K AKT1 PIK3R4 PIK3R3 PSMD6 EPHA4 RFFL PRKACG MAP3K2 NEK6 MFAP1 ROR2 CDK17 ITPKB CDC23 NLK ABHD18 PRKD3 FGGY MADD CD47 DGKZ JAKMIP1 EIF4A3 MAPKAPK5 PIK3C2A PFKP STK26 COPB1 TFE3 CCDC51 PRKCE PRKAB2 CNKSR1 PAK4 PI4KA MAP4K1 PBK PIK3R2 FASTK DLG5 CEP295 CHUK PKN3 PKIB PIM1 PIK3C2G CARD9 PFKFB4 ALX4 BMX CERS4 CDKN1A CSNK2A1 RIPK1 ACVR1C MED6 CALCOCO2 CCNB3 CDC42BPB WHR1 IFNA7 OSMR BRD3 PLK1 AK1 PSMD13 ALDH16A1 BAIAP3 EPHA7 TRIB2 MERTK RNF150 CHAF1A TTBK2 SMIM29 HSF4 CDC42BPA CLK4 HK2 GIT2 RPS6KA3 ADAP1 BEGAIN SGK2 CAMKK1 MDM2 H2BC15 TRIO MAPK3 IKBKE MAPK7 SCYL2 TSKS FKBP5 NXF1 NME1-NME2 AKAP4 NRBP1 SLC25A19 TP53RK STK32B SLC1A3 CAMK2N1 PRKCZ MAGI2 CHST5 DMPK KRTCAP2 P2RY12 AMN MAGI3 NOPCHAP1 AKR1C4 BRD4 NLE1 CYP3A7 MLYCD ROR1 KIF23 PKMYT1 GRK1 CDK7 LAMC2 ILK GRK5 PTBP1 PDIK1L CHKA PRKAG1 MAPK13 UBTD2 CAMK2A PANK2 EIF3G TK2 CAMKV B2M SRPK2 ALPK2 UBA7 ZMYND8 CYP2U1 PRKAA2 CDKN2A JUN DCLK1 HARBI1 GPR146 PACSIN2 EPHA3 RPS20 DGKK PRKAR2B GGTLC2 LYSET ANKRD40 PIK3R5 PRDX5 SULF2 MEX3A SHARPIN CDK20 LMTK3 NTHL1 PRKAB1 FHOD1 PIP5KL1 DGKI BRAF SNRK TRIM55 CHRM1 HSPB8 MAST4 TNC C19orf47 DGKD IRAK2 TCEAL9 AKAP5 MAPK12 MYLK4 KSR2 DGKG AKT3 HMGB2 FCSK ANKRD18A NEK5 AAK1 CDK9 CXCR6 PSMB6 PTS TBL3 AKAP10 FBXW10 AURKA BRSK2 RIOK3 SCAMP4 TWF2 LONP1 MAPK14 MAPKBP1 RPS6KL1 AKAP6 PANK4 ABCA1 STK40 ATP6V1B2 NUAK1 WDR83 CDKL2 SBK1 ATP6AP1 MXRA7 PKN2 XRCC2 ALK DLG1 CHEK2 CELSR1 PDGFRB CIB3 MAPK8IP2 GSK3B BUB3 PRKRA EIF2AK4 CACNA1A EEF2K IP6K2 CKM ATP5MK LIMK1 PRPS1 EPHB3 SPHKAP DMTN PSMC3 RETN LRRK1 NEK1 POLDIP2 CSNK1G1 CLK1 CKMT1B MAPK1 CFLAR WDR18 GNE EIF4A2 PRKCA ATCAY PRKD1 FER PAAF1 BMPR2 RPS6KA1 PKN1 SRPK3 RANBP9 NAGA NME5 GRK7 PAICS VNN2 ATP6V0D1 NEK10 ADRM1 ACER2 PRKCQ KMO NTRK2 AKAP11 IFNA17 ACVR1 MAP3K19 CDK15 PNCK GPR180 HPGD DCK MAP4K4 WNT3A PI4KB PDK1 SAFB SPATA2L CDK4 MARK1 DERL3 STK10 C6orf62 TNFRSF18 TTBK1 CNKSR3 FES MKNK1 GRK6 PIEZO1 CDKL3 FLT3LG TNK2 UHMK1 TENM4 AKAP8 ERBB4 BCKDK MST1R FCHO2 PSMD4 EPHB4 IKBKB TSPOAP1 MAN2B1 KIT PSMB8 WNK2 NME3 LCK TAOK2 TESK2 IQCF2 MT1M RAF1 PLK2 SKP1 PDK2 MKNK2 AXL RPS14 CYP11B1 EIF2AK3 STAB1 MAP2K3 ENGASE MAPK8 CDK5R1 TRPM7 AAMP SRC MAP3K5 PTK2 XPO1 PLXNA2 AZIN1 STK16 PANK1 PIP5K1A EPS8L1 MYLK2 CINP LTK CDKL4 ETNK2 FLT4 ACVR2A PSMB3 AGAP4 PPAN TRIM24 CSNK2B KCNAB3 PSMD12 CMPK1 NTSR1 MARK3 RIPK2 DDR1 MAPKAPK3 MYLK EIF2AK1 PIK3R6 NME6 SLC7A1 PIM2 COPE ISG15 PSMB10 FERMT3 BIK PLD2 MAST2 PSMD11 PIKFYVE ADCK1 RPS3A PAK3 GIT1 WNK1 SAA2 RPS6KB1 ROCK2 CDK12 POLK ALPK3 ITK TRAM1 PSMB4 SNW1 IFNA10 KATNB1 PCK1 CDK16 IFNAR2 RPS6KC1 MAP2K5 MAP2K6 TSSK1B NEK9 HAND2 SHPK KATNAL1 TGFBR2 PAQR8 SRMS MAP3K13 CA13 FLT1 JAK2 SPRYD3 NSF NUP153 DBF4 TRRAP ZBTB2 VRK2 WASHC4 JAK1 FGR NDUFV3 FCRL6 TYK2 SPRYD4 PTK6 PTPMT1 LY6G6C SLC22A6 GPR152 NTRK3 STK35 KDELR1 STK17B DTYMK NAGK EPHA2 DSTYK CLK3 MYEF2 CSK PRKACA AP2M1 PGK2 MAP3K14 STK25 PIK3R1 AHCYL1 PDGFRL SERPINA1 IL1A TGFBR1 HIBCH SLC9A3 MAP3K3 CKS1B RGS2 EIF3A VRK3 ASPA IBTK CASP8AP2 PRKACB DYRK3 ITGA2 PACSIN1 NME4 ATM METRN RPS6KA4 MAP3K11 STRADB BUB1 PSMB1 KIDINS220 GNMT MAST1 CDK19 ATP6V0B HIPK2 HEG1 CAMK1G LMTK1 PI4K2A ACVR1B SCAF1 IRF2 PRKCG ATP10A PKLR MAPK15 POLR2L RBCK1 CIT GRM2 PDZD8 PRKG2 PRKAR1B UBE2N CDC42SE2 CALM2 STK38
Column: ppat.1007601.s015.xlsx-POC-Unnamed_1; ppat.1007601.s015.xlsx-NPI-Unnamed_1
Caption: Result of virus replication siRNA screen on gene level.(XLSX)  Click here for additional data file

Genes (1131): LONP1 NECAP2 IP6K1 PSMC1 UGP2 BMX RPS6KA2 PRKCD CAMK1G PIK3C2G ATP6V0D1 KSR1 PSKH2 EPHB4 PRKAR2A MAP3K11 CDKL3 ALPK1 GRM2 DYRK3 AKAP14 GRAMD4 CIT PCDH18 DGKG MAGI3 EPHA5 MAP3K3 CDKL5 WEE1 NEK7 PANK3 TBX21 CALM3 SNW1 MRTFA IK MAPK4 PAK4 MAP2K1 ANKK1 BRD4 PFKFB1 SRPK3 EPHA8 CCDC190 KATNB1 POLM GK FCSK TGFBR2 PIK3CG PKIB DGUOK STK3 PRDX5 TNK2 CD6 PIK3AP1 APC2 CLK2 KALRN FGFR4 SYK TNFRSF18 LY6G6C DAPK2 CXCR6 MAP3K8 NUAK2 MAP4K5 OXSR1 SEZ6L2 SF3A1 PFKFB3 HEG1 SERPINA6 PSMC3 PAK3 MET TAOK1 PRKDC MAP3K14 PACSIN1 POLDIP2 JAKMIP1 AKR1C4 BLK XAB2 MLKL KCNAB3 MAP2K6 MT1M NTHL1 ITGA2 TEK MAP3K1 TRIM51 CDK16 PPP1R14D POLR2H NUP205 RPS6KC1 MAPK8IP1 ACER2 PRSS27 DCLK1 PPARA H2BC15 AKT3 TRIM34 GNE PIK3R2 KNG1 PPRC1 MTOR NUCKS1 C17orf75 FER METRN NEK1 AHCYL1 NOPCHAP1 RIPK3 SNRPF SKP1 IRF2 CARD9 MARK1 SLK ETNK1 SCNN1D PIK3R6 ABL1 AGAP4 PRKCH CSNK2B NXF3 MFAP1 NR3C2 TESK1 GRK3 PFKM SCYL2 BRSK2 CPT1B KIDINS220 LIMK1 RAB4A STK17A ATR GUK1 TENM4 SIGMAR1 NAGA TTN PKIA TXNL4B PTS RGS2 MYLK4 MKNK1 CDK12 ARAF PNCK TSPOAP1 PSMB10 CHUK LAMC2 MED6 PIP5K1C CALCOCO2 NME6 SAA2 PIP5KL1 ZMYND8 P2RY12 ROCK1 BUB1 PTPRN PRR12 APRT IRAK1BP1 RPS6KA1 TK2 ITPKB MOS ACVR2A HPGD STK32B CKB KCNJ12 MDM2 CD63 ULK2 TMEM254 SIGLEC5 CLIC4 PHKB TXNIP SLC25A25 TTK LMTK3 SPHK2 ADCK2 MATN3 PACSIN2 MAPK12 MAP3K4 MAPK15 STK32C DBNL FGF3 COPB1 EPHB3 ABCB10 PANK1 CDK15 ADCK1 MAP3K10 PLAU GALK2 PRKCG NUDT4 ABHD18 HIPK3 SCYL3 FKBP8 MYT1L AKT2 CDK4 DOK1 NAV2 PLK2 TNIK ROR2 LIMK2 RPS14 EPHA6 WDSUB1 CSNK2A2 PIK3R1 TAOK3 FASTK CAMK1D NEK8 MAP2K7 PLXNB2 FES AURKC CINP ERBB2 SNRK POLR2L RFFL MEGF9 TGFBR1 UCK1 RBCK1 TRMT61A TYRO3 RPS6KA4 DCK NEK9 PHKG1 NRK TLK1 CKMT1B ABCA1 MAPKAP1 GNMT SPHKAP KSR2 PCK1 MAPK14 AK4 TBL3 DGKE MAPK10 EIF4A3 TESK2 ERN1 CHAF1A CHST5 MEX3A IRAK3 DHRS2 LYSET BMPR2 PI4K2B CFLAR CKM SCAMP4 CDKL2 MAP2K4 PSMB4 FLT4 GON7 MAST2 LYN AK1 MAPK1 MFSD1 HIPK2 DGKB PRP4K MAPK13 CERS4 MAP4K3 STK10 SLC22A6 ATP6V0C BAIAP2L1 TP53RK UBA7 CDC42SE2 PKN1 RIOK3 EEF2K TIMM44 SERPINA1 B3GNT7 NPAS1 TRAP1 MRPS12 MUC5AC MARK4 PTK2B SNX6 BMPR1B TFE3 RANBP9 SNRNP70 PLD2 ALDH16A1 GKAP1 BCKDK JUN VRK1 MASTL HGS PIM3 FGFR1 STK17B AURKB SCAF1 MAP3K5 B2M NUAK1 TSSK1B CERK RIPK4 AK7 SLC7A1 MAP2K5 NUP153 MVK CALM2 RPS6KA3 CSNK1A1 WNK1 DBF4 ADCK5 GCLC FBXW10 DSTYK NEK11 HIPK4 CEL TAOK2 GRID2 ATP10A ISG15 RAI14 MAPK7 PIM2 AZIN1 PRKCZ MAP4K2 HK2 AAMP DTYMK CDK13 ALX4 JAK1 AKAP6 CNNM1 NSF PGD PLXNA2 SLC9A3 AP2M1 FN3K STK25 ITK GRK6 GPR180 NRGN SPRYD3 EPHB1 GSK3B RPS3 MAPKAPK2 XRCC6 TRIM24 DAPK1 TAB2 PLK4 DMPK ELP1 CAMKK1 PDK1 PTK6 NXF1 MAP4K1 ANKRD40 GNRH2 CDC42BPB STK32A WNT3A STK26 ATP5MK DMRT1 TRIM10 PRKAR2B ACVR2B NME3 MED14 RAB6B PTPMT1 IGSF1 PRKD1 PRKCE PSMD10 AKAP4 XPNPEP1 STK4 CD81 IFNA7 JAK2 TCF3 PDGFRA CRAMP1 PKN2 ACACA CYP17A1 HK1 RAB10 PRKX AIG1 ALDH7A1 PANK4 PSKH1 GRK2 BUB3 NME1 CDK5R1 CDK9 GK2 ATM MELK COQ8A UCKL1 IRAK4 RPS6KB2 BMP2K STRADB PSMD6 CDKL1 CNKSR1 PFKP RAF1 SLC9A9 UHMK1 TWF1 CKMT2 MYC NCK2 SF3B1 RETN CDK11A AMN GIT2 DGKK RPS16 PHKG2 CASP8AP2 VNN2 MARK2 PAK2 E2F1 SULF2 EPHA10 FERMT3 MAPK3 ERBB4 PDLIM5 CSNK1G3 KCNJ16 CDK19 ROCK2 AAK1 CDK8 ATP6V0B RIOK1 GUCY2D SPEG WDR18 CDC42BPA PDK4 RPS6KA5 TNC TSSK6 WHR1 CIB2 XRCC2 STK39 IKBKE ETNK2 PKLR ACVRL1 CKS1B FCRL6 SRPK2 PAICS CDK5R2 CDKN1A ATP1A2 CNKSR3 PIK3C2A SF3B4 EIF3C PSMB9 BARHL2 MST1R KRTCAP2 MYOD1 RPLP2 TRIM14 MAPK8 CAMKV VRK2 HERC4 MAP3K13 EPHA7 NHERF1 ACVR1B CDK11B BCR HMGB2 BRD3 LTK LRP1B FAM135A AXL SLC12A4 TAMM41 RIPK1 BRSK1 MINK1 PIK3R3 PICK1 PRKAR1A DCLK2 PI4KA MAST1 RPS4X RPS24 NME4 BUB1B C1orf216 PFKFB2 MAPK11 RNF150 PSMB1 STRADA NLE1 CSNK1A1L TPK1 CDK6 PRKACG MAP3K20 CDK20 G6PC1 ALPK2 SRC FHOD1 STK38L DERL3 GPR146 SLC25A15 MARK3 CAMKK2 MYLK3 C19orf47 NAE1 PGK2 RPS3A MAP3K12 PSMB6 PRKCA HIPK1 CAMK2A PEPD AK5 CNGB1 WNK3 SH3KBP1 CAMK2B PSMD1 STYK1 FKBP5 PIM1 RTN4IP1 SSTR5 IQCF2 PGK1 DMAP1 KIT MAP3K7 CDK18 ITLN1 UCK2 PSMB3 KDR FGR PKIG PAK6 TEC RBM3 PXK IL1A MAP3K7CL CDKN1C PIP4K2C PRPS1L1 KPNB1 CDC23 MAPKAPK3 DGKZ SHPK RIOK2 DYRK1A ERN2 NAGPA BRPF1 KDM5D CSNK1G1 WNK4 IFIT5 MAPK8IP3 CYP11B1 SKP2 PSMD13 STK31 FGGY CCNB3 MAST4 RPS6KL1 LATS2 BACH2 GANAB TYROBP PSENEN PBK MAPK6 PINK1 PRKCI TTBK2 PRKAG2 ALK FAU TTBK1 SMU1 NME1-NME2 SNU13 GALK1 LARP1 PKHD1 BAIAP2 RUNX1 KDELR1 CDC42BPG IFNGR2 PRKAA2 WASHC4 TYK2 CEP295 MSRA PHKA1 IKBKG SUPT6H TCEAL9 STK40 SHARPIN AKAP10 MAP4K4 GSTM4 MAGI2 CLK3 STK33 TK1 FYN AXIN1 DLG2 STARD5 TLK2 CHKB DAPK3 TRAF3IP3 PRKRA CAMK2G SGK1 SIK1 KCNIP3 EPHB6 ITPKA ASPA ICE1 LCK SRMS GRP IRAK1 CALM1 PIK3CB AKAP8 HAND2 PI4KB PRKAR1B MAPK8IP2 AKAP13 IP6K3 HK3 DLG1 MAP3K6 LAMTOR3 CCDC51 IKBKB BEGAIN PRKACB CA13 ATP6AP1 SNX9 SRPK1 IFNA10 LMTK2 HSPB8 CAMK1 VCP RPL13A MAN2B1 PPAN PIK3CD PRKD2 LARGE1 ADAP1 PRPF8 STK24 STK11 RFK PLK3 CKS2 RAX KCNK17 SFTPB LRRK2 CIB3 XPO1 PFKL TRIM21 TWF2 UBTD2 FRK NDUFV3 PDXK TNNI3K GSK3A CYP2U1 DGKA TSKS DYRK4 OR7D4 MKNK2 ARCN1 ACTN1 GRK5 PIP4K2A ILK MAPKBP1 AKAP9 PRKAB1 TSSK3 MXRA7 EIF2AK1 CELSR1 RPS6KA6 RACGAP1 BNIP3L CDK1 NLK SAFB PFKFB4 NTRK2 CDKN2C SDC1 KHK PCGF3 TIPIN KIF23 ITPK1 MAP2K3 HIBCH TNK1 TRIM60 GAK LGALS2 TSSK4 NEK3 PEAK1 ABCC6 IP6K2 AK3 HUNK MATK NRBP1 PDK2 CSNK1D LINGO1 DYRK1B PANK2 BTK CARD18 CDKN2A FN3KRP PIEZO1 EPS8L1 EIF3A TRIM28 SPHK1 COPB2 ACVR1C RBM42 PAAF1 AK2 DYRK2 MERTK CAMK2D RYK MYLK2 HARBI1 NAA10 PRKAB2 CACNA1A JAK3 GPR152 STXBP4 TRAM1 NEK5 ALPK3 PSMD2 TMPRSS15 NEK10 IFNA17 PIP4K2B MADD MAST3 TRIO ENGASE PASK SGK2 AKAP5 PSMD14 DGKQ DDR2 LRP11 PRX CDK17 HACD1 CDK10 YES1 SELPLG MLYCD PIK3CA CSNK2A1 MAP3K15 BRAF EPHA4 DDR1 CSNK1E PHKA2 SERPINB2 NAIP PSAP EIF3F ICAM2 UBE2N NEK2 GRK4 JHY ZBTB2 SLC25A19 TRIM55 LAMTOR1 PI4K2A CHEK2 CDK5 BMPR1A CLK4 FGFR3 SPRYD4 SMIM29 TXK ZAP70 PRKAA1 MAP3K2 PRKCQ FLNC EPHA3 CAMK4 HCK MARCKS EPHA1 RET CERKL MAP3K19 ANKRD18A MUSK BAIAP3 XYLB POLK PSMD11 PMVK CDK7 AKAP1 KIF11 SLC4A8 TRIM33 CASK ZC3HC1 MAP3K9 PTK2 PSMD4 CDK2 SLC1A3 SIK2 KMO NAGK PRKAG1 IBTK STK35 MYLK CRY2 SPATA2L EEF1A1 ERBB3 OXER1 CDKN2D STK36 CHRM1 CDKL4 FNTB LATS1 C6orf62 AURKAIP1 AKAP12 ULK4 PACSIN3 EIF3G ARHGAP26 PDIK1L PAK1 GK5 GATD3 FAM13B SGK3 AURKA KANSL1 CDKN2B DGKH PIK3C2B TPD52L3 CILK1 BIK TARS2 DLG5 CAVIN3 GRK1 EGFR PRKAG3 PRPS1 PIP5K1B PRKG1 CMPK1 PAQR8 EIF4A2 ULK3 ADK ULK1 ATP6V1B2 NEK6 CHEK1 STK11IP FLT3LG STK16 EIF2AK4 PTBP1 CKMT1A PIN1 TRIB2 RBKS LMTK1 ADRM1 OSMR PPP1R8 NTRK1 PDPK1 TMEM50B FGF19 TRPM7 FLT3 PRKCB RIPK2 PAOX IL17RA MYEF2 PRKD3 PIK3R5 TSSK2 TRRAP NEK4 USP42 FCHO2 COPE HSF4 STK38 LRRK1 DMTN SBK1 PPP1R12C KATNAL1 WNK2 PSMD12 DCLK3 CDK14 TXNL4A IFNAR2 EIF2AK2 DGKI PDGFRL ACVR1 NTSR1 PDGFRB GRK7 MAP2K2 PDZD8 CHKA RPS6KB1 FLT1 SRRM2 STAB1 CD48 SMG1 COQ8B DGKD CYP3A7 ATP6V1A CYC1 PRKG2 FBXW2 PIK3R4 PSMB8 CLK1 AKAP8L IRAK2 SORCS3 MAK ATCAY CSNK1G2 PRKACA ROR1 PAK5 NME7 CDKN1B PKMYT1 CD47 PIP5K1A NTRK3 APBB1IP TIE1 ABL2 FKBP9 NME5 EIF2AK3 AKAP3 FGFR2 AKAP11 CAMK2N1 RPS20 ZNF512 EPHA2 PDK3 CNRIP1 GCK VRK3 KIF3A ITPKC GTF2H3 ROS1 DAP3 CRYAA MAPK9 ATP2C1 NUP98 ATP6AP2 AKT1 COPG1 EPHB2 MAPKAPK5 PIK3C3 CCSER2 THAP12 PIKFYVE TPGS1 CDK3 PKN3 WDR83 GGTLC2 PASD1 PKM GIT1 CSK
Column: ppat.1007601.s014.xlsx-Table_S2-Unnamed_1
Caption: gene level, as well as the gene group enrichment analyses, are shown in Supplementary **S2**  Result of virus replication siRNA screen on siRNA level.(XLSX)  Click here for additional data file

Genes (11): ATP6V0C KIT BRAF FGFR1 FLT3 FLT1 PDGFRA PDGFRB RET FLT4 KDR
Column: ppat.1007601.s024.xlsx-Tabelle1-Unnamed_2
Caption: 52963 that leads to the expression of a guideRNA with gene dependent targeting sequences (**S12 Table**)  GuideRNA sequences for CRISPR/Cas9-mediated gene deletion.(XLSX)  Click here for additional data file

Genes (9): FLT4 CYP17A1 JAK1 MAP2K2 P2RY12 LCK MTOR PIK3CD MAPK12
Column: ppat.1007601.s023.docx-0-Target_gene
Caption: drugs inhibited multiple round replication of WSN with an IC50 < 10 μM (Supplementary **S11 Table**)  Result of small molecule screen.(DOCX)  Click here for additional data file

Paper: PMC6422253
